Gene lists read by software from the paper's tables and supplementary files (Rummagene). Names were converted to human gene symbols, whatever the organism studied; row order is not kept.

Genes (26): BACH2 CBLB CD58 CD86 CXCR4 EOMES EVI5 IL12A IL12B IL22RA2 IL7 IL7R INAVA MERTK MMEL1 MYB NFKB1 PLEK PTGER4 RGS1 SP140 TAGAP THEMIS TMEM39A VCAM1 ZNF746
Column: dds189.nxml--Candidate_gene
Caption: updated analysis, out of 58 MS-associated regions, 35 (60.3%) had VDR binding inside (Table **4**)  MS-associated regions, candidate genes and presence of VDR binding insideMYCPVT1IL2RAZMIZ1HHEXCD6CXCR5TNFRSF1ACLECL1CYP27B1ARL6IP4ZFP36L1BATFGALCSOX8CLEC16AIRF8STAT3RPS6KB1MALT1TNFSF14TYK2MPV17L2DKKL1CD40CYP24A1TNFRSF6BMAPK1SCO2

Genes (27): ARL6IP4 BATF CD40 CD6 CLEC16A CXCR5 CYP24A1 CYP27B1 DKKL1 GALC HHEX IL2RA IRF8 MALT1 MAPK1 MPV17L2 MYC RPS6KB1 SCO2 SOX8 STAT3 TNFRSF1A TNFRSF6B TNFSF14 TYK2 ZFP36L1 ZMIZ1
Column: dds189.nxml--Candidate_gene_1

Paper: PMC3406756
